Paper: PMC12143060
Gene lists read by software from the paper's tables and supplementary files (Rummagene). Names were converted to human gene symbols, whatever the organism studied; row order is not kept.

Column: 12864_2025_11732_MOESM6_ESM.xlsx-string_interactions_short-node1
Genes (295): FZD7, PPP3CA, STAT5B, NPR1, PRKAB1, CACNG3, CHRNA3, CCND3, RAC1, FGF10, PDE3B, GNRHR, KITLG, MAP2K4, SOS1, PDE10A, PRKACB, COL6A1, FXYD1, FKBP5, GNAO1, CACNA1D, PPP2R2C, EIF4B, GUCY1A2, GADD45A, RNF152, PLD1, EFNA1, ITGAV, SV2A, CAMK2G, NFKBIA, ATP2B2, ATP6V1G1, COL4A5, JUN, PDE4B, AKT2, RAPGEF2, JAK1, GNG3, FSHB, ACOX1, SHC2, TLR4, RAC3, ADCYAP1, GRIN2B, PPP2R5D, GNB5, GRIN2A, FGFR1, FGF22, GABRG1, IRAK4, PGF, NR4A1, EFNA5, GNG4, THBS1, PCK2, ATP2B1, IFNAR1, THBS4, CD44, BTC, PRKAG1, HSPA2, FZD3, NRG2, PTGER2, MET, ATP6V1C1, PLN, PPP2CB, PRKCB, CAMK1, ADCYAP1R1, BDNF, CHAD, CACNA2D3, LAMB1, IL2RG, ITPR2, GNAI3, GRB2, DRD2, RAP1B, NSF, RPS6KA3, FN1, ATP6V1C2, PRKCD, IL1R1, MMP14, FLNA, GPHN, MMP2, CDC25B, PPP2R5A, ITGB1, COL4A1, ARAF, IL6R, ABL2, PTK2, DUSP6, GRM7, DUSP16, MYL9, CALML4, CSF1R, GNG5, SLC1A1, GH1, MYD88, ERBB4, ACTB, CACNG2, GAD2, GRM4, OPRM1, MAP2K1, CAMK1D, GABRA1, RPS6KA6, CGA, SHC1, GRIK2, GRM5, GSK3B, RASGRP1, PAK6, GNB4, FZD5, CREB3L1, GNG8, LAMA4, NFKB2, CASTOR2, FGF9, SLC32A1, CREB3L2, CSF1, KCNJ3, TGFB3, SLC17A7, MAP3K5, POMC, LAMC2, DVL3, ATP6V1G2, MEF2C, GNG13, FGF7, CD14, CHRNB2, CACNA1A, PPP1CB, DLG4, EFNA2, GNG12, LAMTOR1, IGF2, PAK2, RCAN1, DLGAP1, EIF4EBP1, CACNA1B, MAPKAPK3, CACNB4, EBAG9, COL9A3, PPARA, PPP2R1B, SLC1A6, GABRB2, CDK4, PAK1, CTSD, RHOA, PAK3, GABBR1, GAD1, TEK, CACNG7, PPP1CA, RAPGEF4, MDM2, GABBR2, ATP1B1, ITGB8, PRKAG2, MAPK1, FGF20, GABRA4, LAMB3, LPAR6, RRAS, RPS6KA2, MAP3K13, GRM2, ATF6B, HSPB1, MAP3K8, RRAS2, MAPK13, RRAGA, ATP6V1F, CAMK4, ATP2A2, PHLPP2, RELN, RRAGC, LHB, GRIN2C, ANGPT1, PPM1B, OSMR, LRP5, ADCY2, FGF5, MAPK7, PDE3A, CHRM3, SLC6A1, DUSP3, CAMKK2, PTPRR, DUSP8, GABRG2, SLC1A3, KDR, FZD4, PDGFRA, TIAM1, PLCB1, HSP90B1, CREB3, EGR1, ATP1B2, MYC, GADD45B, CAMK2B, ULK1, RASGRF1, GNG10, GRIA2, GABRA6, ESR1, BCL2L1, CFTR, CASP9, GNB3, PPP2R5B, IKBKG, ATP6V1A, CHRM4, FYN, RHEB, YWHAG, GRIA4, ADCY9, KCNQ3, MYLK, MAP2K6, FNIP2, SDC4, ADCY1, PIK3CB, MAPKAPK5, KCNJ6, HSPA1A, COL4A3, PAK5, AGRN, ERBB2, PRKAB2, CAMK2D, PLCB4, MRAS, GRM1, COL1A2, MAPK10, EP300, FZD9, YWHAB, CHRM5, TNFRSF1A, KCNJ12, MAPT, MIOS, CRKL, CRHR1

Column: 12864_2025_11732_MOESM6_ESM.xlsx-string_interactions_short-node2
Genes (297): SOS1, CRHR1, COL4A5, GH1, CAMK1D, PPP1CA, IRAK4, IGF2, GRM4, CAMK4, PDGFRA, MAP2K4, CREB3, YWHAQ, CACNG7, PPP2R5A, CAMK2G, ATP6V1G1, MMP14, CACNG3, CHRNA3, WNT3A, GABBR2, CAMK1, CDK4, PIK3CB, GNB5, IFNAR1, VEGFB, MYD88, PPP3CA, NPNT, PRKAG1, PGF, SLC1A1, SV2B, RAPGEF4, STMN1, MAPK1, PLCB1, DRD2, MAP2K6, SLC6A1, ERBB2, GNG3, FZD4, CRKL, CACNA1D, GRM2, LAMB3, PPP2R5B, PRKAB2, CAMK2D, SLC32A1, ITGB8, RPS6, GNG8, GNG13, RCAN1, THBS4, EIF4EBP1, LAMC3, LAMTOR1, KDR, PAK2, ERBB4, MYC, COL4A3, SLC1A3, KCNQ3, FN1, PPP1CB, PLCB4, PDE3B, GAD1, RRAGC, PPP2R1B, FGF5, MAPK10, GRIN2A, LHB, GRM5, PPP2R2C, TNR, PTPRR, HSPB1, PAK5, TIAM1, TNFRSF1A, CAMK2B, MAPKAPK3, RYR2, GAD2, TAOK2, GNAI3, SHC2, RGS2, JAK1, PCK2, NRG2, NR4A1, SLC3A2, FGF10, FGF7, IL2RG, SLC1A6, PAK6, NSF, RAC1, SV2A, GABRB2, RRAGA, KCNJ3, FZD7, PDE10A, MRAS, RRAS2, MAP3K5, ATP2B1, NPR1, CFTR, AKT2, RAP1B, CREB3L2, BDNF, ROCK1, SLC17A7, RAPGEF2, CASP9, GNG4, RASGRF1, POMC, PRKAB1, SSTR2, MAPK13, GRIA4, THEM4, ULK1, GABRG1, CHRM5, CACNA1B, ATP6V1C2, EFNA5, GNAO1, CALML4, EFNA2, ULK2, LRP5, MMP2, FSHB, ITPR2, DLG4, FRAS1, EGR1, COL1A2, MIOS, MAPK8IP3, RPS6KA2, PTGER2, CD44, FZD9, GRB2, AFG2A, KITLG, CTSD, ANGPT1, GNRHR, CAMKK2, DVL3, NRG4, GRIN2B, RPS6KA3, YWHAB, LAMA4, KCNJ12, ATP6V1C1, GADD45B, ADCY9, VWF, MAP2K1, PPP2CB, RHOA, GRM1, SRF, RPS6KA6, GABRA1, COL9A3, CACNG2, OPRM1, VAV3, RAC3, FZD5, PTCH1, CSF1, PPM1B, TGFB3, GNB4, RPS6KA5, STRADB, ADCY2, NFKB2, HSPA1A, MECOM, MYLK, STAT5B, ATP1B2, CHRNB2, MDM2, PLN, ADCYAP1R1, PRKACB, RHEB, PAK3, GNG5, ATP2B2, GRM8, GABRA6, TEK, MAP3K8, HSPA2, GNG12, CACNB4, EFNA1, MYL9, DLGAP1, PRKAG2, RRAS, FXYD1, LAMB1, EP300, COL4A1, LAMC2, FGF9, GRM7, ATP6V1G2, PAK1, CSF1R, GABRG2, RASGRP1, PPP2R5D, DUSP3, THBS1, JUN, ITGAV, ATP6V1F, NFKBIA, IL6R, SHANK1, SEC13, PTGER3, GSK3B, SDC4, FNIP2, MAPKAPK5, CACNA2D3, MAPK7, MEF2C, MAPT, TLR4, PHLPP2, PRKCD, IL1R1, FKBP5, MET, YWHAG, OSMR, RNF152, GRIN2C, CCND3, FGF22, KCNJ6, ESR1, GRIK2, TGFBR2, PDE3A, GNG10, PPARA, VEGFA, FZD3, PRKCB, IKBKG, FGFR1, FYN, COL6A1, RELN, GNB3, HSP90B1, FLNA, GRIA2, PDE4B, ATP2A2, ITGB1, SHC1, PTK2, FGF20, GPHN, GABRA4
